Paper: PMC6337590
Source: Rummagene, which extracts columns of genes from supplementary tables. Genes are given as human symbols even where the study used another organism, and not in the table's order.

Column: ijms-20-00223.nxml--Variable; ijms-20-00223.nxml--Variable_1; ijms-20-00223.nxml--Variable_2; ijms-20-00223.nxml--Variable_3; ijms-20-00223.nxml--Variable_4; and 1 more
Caption: of transcript abundances in the microdissected immune cell cluster samples only (Figure 8 and **Table 2**)  Transcript Loadings to Immune Cell Cluster Principal ComponentsIL-10CCL28DecorinCCL2IL-6BAFFIL-18CCL4CD3zCD80MHC IICTLA-4MMP9CD25CCR5APRILCD1dCD28IL-1RACD4TGF-b2TGF-b1CCL21IGF-1BCXCL13MHC IEGFCD3eCD86Lipoph CLpIgRIL-1aPRLCD8
Genes (19): CCL2, CCL21, CCL28, CCL4, CCR5, CD28, CD4, CD80, CD86, CD8A, CTLA4, CXCL13, EGF, IL10, IL18, IL6, MMP9, PRL, TNFSF13B
